Paper: PMC4617728
Source: Rummagene, which extracts columns of genes from supplementary tables. Genes are given as human symbols even where the study used another organism, and not in the table's order.

Column: 40425_2015_Article_90.nxml--Old; 40425_2015_Article_90.nxml--Young
Caption: As described above, a CD8+ T-cell response to Her-**2**  Cytokines produced by Her-2 responders in young breast cancer patientsCD4TNFIFN-γIL-5IL-10IL-2IL-17IL-5 and or IL-17CD8
Genes (7): CD4, CD8A, IL10, IL17A, IL2, IL5, TNF
